Paper: PMC12655067
Source: Rummagene, which extracts columns of genes from supplementary tables. Genes are given as human symbols even where the study used another organism, and not in the table's order.

Column: pharmaceuticals-18-01641.nxml-Table_1-DAMP
Genes (8): HSPA1A, TLR9, ATP8A2, CXCR4, TLR2, TLR4, CALR, HMGB1

Column: pharmaceuticals-18-01641.nxml-Table_3-Name
Genes (136): GSK3B, VEGFA, MAPK11, CTNNB1, XBP1, BAX, PPP2R1A, USP2, LRP5, CDKN2A, CDK3, CDKN1A, PIK3CA, CDC25C, NUCB1, INSR, PRKAA1, MAPK8, VDR, TP53BP1, MTOR, PARK7, SOD1, TNF, FOS, IKBKG, PLAU, XRCC5, TOP1, PRDX2, STAT1, RCN1, CCNE1, TUBA1B, MAPK14, GAA, CDC20, CDK6, PARP1, ESR1, SQSTM1, MAP1LC3A, GPX2, MYC, AR, IL25, AKT1, CDK2, STAT3, CDK1, HSPA5, IFNAR1, MMP2, CCNB1, NFE2L2, WNT5A, ROCK1, SLC2A3, MAPK9, JUN, DDIT3, CCNA2, FLT1, EIF2AK3, PGGT1B, ABCB1, ACACA, PTPN1, KDR, MAPRE1, SRD5A1, LAMP2, EIF2S1, ATG5, NOS2, TSPAN12, RNPEP, CYCS, ANXA5, TNFRSF10B, NFKBIA, FZD4, BAK1, RELA, IL1R1, YWHAB, CAPN2, CCND1, CXCL8, MMP9, CAPN8, NOTCH1, HSPA4, TP53, CASP8, SIRT3, EIF5A, CDKN1B, HSPA1A, IGF1R, MCL1, HLA-DRA, EGFR, UBQLN2, PRDX3, CASP3, HNRNPK, BECN1, ALK, CASP7, MAP1LC3B, MAPK3, IL6, MAPK1, BCL2L1, BCL2, NFKB1, H2AX, PRKAA2, JAK2, CASP9, HSP90AA1, ULK1, XPO1, RPS6KB1, ABCC1, PPARG, STS, JAK1, ROCK2, SLC2A1, TOP2A, FNTA, PPID, ABCC2, MDM2
